Paper: PMC11968291
Gene lists read by software from the paper's tables and supplementary files (Rummagene). Names were converted to human gene symbols, whatever the organism studied; row order is not kept.

Column: mmc1.docx-0-Anti-body
Genes (14): MMP1, BNIP3, BAX, TOMM20, HMOX1, COL2A1, HK2, MMP3, SOX9, COL1A1, MAP1LC3B, BCL2, PINK1, GAPDH
